Paper: PMC8383409
Source: Rummagene, which extracts columns of genes from supplementary tables. Genes are given as human symbols even where the study used another organism, and not in the table's order.

Column: 12958_2021_815_MOESM1_ESM.xlsx-Sheet1-Unnamed_1
Caption: analysis of the WES data of one patient with NOA from a consanguineous family (F**1**)  Additional file 1: Table S1. Predicted as pathogenic variants indetified in two patients carrying HFM1 variants
Genes (28): GLB1L, ANKEF1, IPO13, LRRC34, IQCF2, CFAP65, DNAJA4, NT5M, ARID3B, PPM1J, MYH7B, CIB4, DPYSL4, SLC25A2, FAAH, CFAP92, TSSK4, DDX20, HFM1, ZNF415, LRRC71, IQGAP2, HEXIM2, ERICH2, KIF27, PABPC3, DNAH1, SPMIP8
